Paper: PMC12680793
Source: Rummagene, which extracts columns of genes from supplementary tables. Genes are given as human symbols even where the study used another organism, and not in the table's order.

Column: 11102_2025_Article_1603.nxml-Table_2-Upstream_Regulator
Genes (10): ADAMTS18, CAV1, CDK8, CREB1, EIF4G2, SNCA, SOD1, TGFB1, TNF, TP63
